Paper: PMC12193938
Gene lists read by software from the paper's tables and supplementary files (Rummagene). Names were converted to human gene symbols, whatever the organism studied; row order is not kept.

Column: marinedrugs-23-00233.nxml-Table_3-Target
Genes (5): SLC39A6, SLC34A2, AXL, EGFR, ROR2
